Gene lists read by software from the paper's tables and supplementary files (Rummagene). Names were converted to human gene symbols, whatever the organism studied; row order is not kept.

Genes (40): FOXA2, PAX2, HOXD11, MUC1, ATG13, SIX2, ATP1A2, LRP2, WT1, REN, MTFR2, CDH6, PTCD3, MAPK8, GAPDH, UCP2, IFI6, BID, JAG1, SQSTM1, NANOG, SFN, MUL1, PODXL, PAX6, SOX17, MRPL48, SLC12A1, TBXT, CUBN, MAPT, SOX2, TBX6, COX7A2L, AGT, MIXL1, SOX1, POU5F1, OSR1, AMBRA1
Column: 13578_2022_909_MOESM2_ESM.docx-1-Gene
Caption: In short, fixed cells or slides were permeabilized by 0.**2**  Additional file 2: Table S1. Antibodies for immunostaining and western blot. Table S2. Primer list for RT-qPCR

Paper: PMC9569036
